Paper: PMC5050031
Gene lists read by software from the paper's tables and supplementary files (Rummagene). Names were converted to human gene symbols, whatever the organism studied; row order is not kept.

Column: nihms5404.nxml--Gene
Caption: with IGV, to remove additional likely artifacts, such as variants arising uniquely at the **3**  List of variants named after filtering dataSTX5FRG1BMAML3AOC2|AOC3ANKRD20A8PEPPK1GANABJAKMIP1LOC441666WASH2PSDHATCERG1
Genes (7): EPPK1, GANAB, JAKMIP1, MAML3, SDHA, STX5, TCERG1
